Paper: PMC8727745
Gene lists read by software from the paper's tables and supplementary files (Rummagene). Names were converted to human gene symbols, whatever the organism studied; row order is not kept.

Column: fimmu-12-782989.nxml--Gene
Caption: primers were designed and synthesized by Biotech, and the sequence pieces are listed in **Table 1**  The primer sequences for β-actin, IL-1β, IL-6, TNF-α, LC3B, P62, etcβ-actinIL-6IL-1βTNF-αATG4BATG4DATG5ATG12Beclin-1ULK1P62LC3B
Genes (7): ATG12, ATG4D, ATG5, MAP1LC3B, IL6, ATG4B, ULK1
